Paper: PMC3506446
Source: Rummagene, which extracts columns of genes from supplementary tables. Genes are given as human symbols even where the study used another organism, and not in the table's order.

Column: 1476-9255-9-29.nxml--Gene
Caption: the time of analysis (6 hours). Data for all genes is shown in Table **3**  Effects of IL-1β stimulation on mRNA levels of candidate genes after 6 hoursIL-1βIL-6IL-8MMP1MMP3MMP13TNF-αTLR2
Genes (5): IL6 MMP1 MMP13 MMP3 TLR2
